Gene lists read by software from the paper's tables and supplementary files (Rummagene). Names were converted to human gene symbols, whatever the organism studied; row order is not kept.

Genes (8): BLM, BRIP1, DDX11, DHX36, DHX9, DNA2, RTEL1, WRN
Column: gkw079.nxml--Helicase_name
Caption: superfamilies (SF) (23), and this classification will be used in the present review. The SF**1**  Helicase enzymes reported in this reviewPif1DNA2FANCJDDX11RTEL1BLMWRNYeast Sgs1Bacterial RecQDHX9SV40 T-agTwinkleRHAU

Paper: PMC4797304
